Paper: PMC10779007
Source: Rummagene, which extracts columns of genes from supplementary tables. Genes are given as human symbols even where the study used another organism, and not in the table's order.

Column: ijms-25-00154.nxml--Classification
Caption: identified among important NF-κB signaling components are listed in Table 1, Table 2 and **Table 3**  Protein Mutation Rate of NF-κB family members or representative NF-κB pathway regulators among 348 CRC patients (Data resource: cBioPortal for Cancer Genomics) [31,32]NF-κB family membersRelA (p65)RelBP105/p50P100/p52NF-κB pathway regulatorsIKKβIRAK1KDM2AMAP3K7NFKBIAODAD2PRMT5TAB1TAB2TRAF2
Genes (9): IRAK1, KDM2A, MAP3K7, NFKBIA, ODAD2, PRMT5, TAB1, TAB2, TRAF2
